Paper: PMC7608084
Gene lists read by software from the paper's tables and supplementary files (Rummagene). Names were converted to human gene symbols, whatever the organism studied; row order is not kept.

Column: 41423_2019_278_MOESM1_ESM.doc-0-Genes
Caption: effects were observed in murine peritoneal macrophages after stimulation with LPS or Pam3CSK4 (Fig. **S1a, b**)  Supplementary Information
Genes (7): S100A4, S100A1, S100A9, IL6, S100A11, S100A10, S100A8
